Paper: PMC12634963
Gene lists read by software from the paper's tables and supplementary files (Rummagene). Names were converted to human gene symbols, whatever the organism studied; row order is not kept.

Column: 40801_2025_Article_515.nxml-Table_3-Principal_target
Genes (5): RET, ALK, MET, MAP2K7, EGFR
